Paper: PMC10996544
Gene lists read by software from the paper's tables and supplementary files (Rummagene). Names were converted to human gene symbols, whatever the organism studied; row order is not kept.

Column: media-4.xlsx-DESeq_MBL-Unnamed_7
Genes (115): A4GALT ACAA2 ACVR2B ADM AHNAK AMIGO2 ANAPC15 ARHGEF9 ARL4C ARL4D ASB8 ASDURF ASNSD1 ATP1B1 B4GALNT1 BCO1 BOLA1 BTBD7 CC2D2A CCNB1IP1 CDH2 CDIP1 CHMP2A CHN2 CLIP2 CMSS1 CTDSP2 CTSV DECR1 DOT1L DUS3L DUSP4 EDA EEF2K EI24 FAM135A FAM13A FRMD6 FUZ FYN GADD45G GAS6 GLMP GPRC5B GTF2H4 HDAC5 HMBOX1 ICE2 IDH1 JMY KCNMA1 KCTD12 KIAA1614 KRT8 LRP1 MAGEA11 MED24 MFNG MGAT5 MT2A NAPB NDRG1 NDUFAF6 NEURL1B NEUROD1 NRL OCIAD2 OPTN PARD6B PCBP4 PDE6A PDE6C PEPD PGPEP1 PHF10 PIGN PKDCC PPM1B PRKAG1 PRR5 PRR5-ARHGAP8 PTPN13 PXYLP1 RCBTB1 RCHY1 RNF13 SAT1 SESN3 SIX3 SLC1A7 SLC25A39 SLC35F5 SLC37A4 SLC3A2 SMARCAD1 STS SYMPK SYNPO SYT1 TEAD4 TEX2 TMEM38B TMEM98 TWF2 UBE3A UBTF USP10 USP32 USP47 WASF3 WWTR1 ZDHHC22 ZNF747 ZNF749 ZSCAN21

Column: media-4.xlsx-Spearman_Low_MYC-Unnamed_7
Genes (26): ACAT1 AFG3L2 AGGF1 ASNSD1 BAZ2A CDIPT CENPL CGGBP1 CHCHD3 DEPDC5 FARS2 GNB1 GNPAT GTF2H4 ILRUN MED1 MPHOSPH6 MTMR2 PLEKHM1 SHQ1 TCP1 TEN1 TMEM208 TMEM60 VDAC2 ZC3H7B

Column: media-4.xlsx-Spearman_High_MYC-Unnamed_7
Genes (34): AKT1S1 APOLD1 ARL5A ARMC1 CABIN1 CCNC CRKL CYTH1 DPP8 EIPR1 GINS1 GOLIM4 IWS1 MACROH2A1 MFN1 NIPA2 RAB5IF RABEP1 RBCK1 RNF123 RPS24 RPS6KB1 SNAPC5 STAU2 TMEM60 TMEM68 TOX4 TRABD TSC1 USP10 USP47 USP8 XPO6 ZCCHC7
